Source: Rummagene, which extracts columns of genes from supplementary tables. Genes are given as human symbols even where the study used another organism, and not in the table's order.

Genes (18): AMOTL1, BATF, CLSPN, E2F7, FAF2, FIGN, HIP1R, HIPK1, HSPA12A, IKZF3, IP6K3, MYBPC1, NUFIP2, PTCHD1, RASAL2, SFRP1, TGFB2, ZBTB44
Column: 12876_2020_1596_MOESM1_ESM.docx-0-Gene_Symbol
Caption: of the signal intensities across all the slides is shown in the Additional file **1**  Additional file 1. Extra plots and data of evaluated microRNA targets

Genes (17): ARVCF, CDK5R2, HIC1, HOXB9, ICOS, IL7R, LRFN1, MAPK11, MUCL3, PREX1, RBM4, RPL10, SOCS3, STARD13, SURF6, TOMM40, ZFHX3
Column: 12876_2020_1596_MOESM1_ESM.docx-1-Gene_Symbol
Caption: of the signal intensities across all the slides is shown in the Additional file **1**  Additional file 1. Extra plots and data of evaluated microRNA targets

Genes (18): ADSS2, BHLHE41, CDH13, CEP44, ERCC6L, FLRT3, GSPT1, LEP, MEF2C, NAB1, NRCAM, PDS5B, PITPNC1, RAB11FIP2, RASGRF2, RASSF5, SLC38A2, UCHL5
Column: 12876_2020_1596_MOESM1_ESM.docx-2-Gene_Symbol
Caption: of the signal intensities across all the slides is shown in the Additional file **1**  Additional file 1. Extra plots and data of evaluated microRNA targets

Genes (23): CAPS2, CDH11, EEA1, FAM241A, FOXJ2, FSD1L, FXR1, MSL2, NAA30, OTUD4, OXR1, RAI14, RAP2C, RBMS1, SAMD4B, SCP2, SEL1L, SP3, SUMO1, TGFBRAP1, TMEM245, USP25, YWHAE
Column: 12876_2020_1596_MOESM1_ESM.docx-3-Gene_Symbol
Caption: of the signal intensities across all the slides is shown in the Additional file **1**  Additional file 1. Extra plots and data of evaluated microRNA targets

Paper: PMC8199419
